Source: Rummagene, which extracts columns of genes from supplementary tables. Genes are given as human symbols even where the study used another organism, and not in the table's order.

Genes (7): EAF2 IL7R ACTB SH2D1A TCL1A FYN BIRC3
Column: EC-20-0045.nxml--Primer
Caption: platform (Fig. 6). The downregulated and upregulated DEGs with high degrees are illustrated in **Table 4**  The downregulated genes with the connectivity degree ≥6 and upregulated genes with the connectivity degree ≥2 in the protein–protein interaction networkBIRC3NSFIFIT3IFIT1STX7TCL1AXAF1

Genes (13): NDFIP1 IL6ST SH2D1A TYROBP PRKCQ TNFAIP3 CDC14A TCL1A HPGD IFITM1 TCF7 EIF2AK2 ERN1
Column: EC-20-0045.nxml--mRNA

Genes (10): IL7R LCP2 ATXN1 LCK FYN ARRB1 CD247 ZAP70 HSPA8 CD4
Column: EC-20-0045.nxml--Downregulated_DEGs

Genes (10): SH2D1A ITK CD2 LGALS1 CD3E TUBB TNFAIP3 GAPDH CD5 HSPA5
Column: EC-20-0045.nxml--Downregulated_DEGs_1

Genes (7): STX7 XAF1 TCL1A IFIT1 BIRC3 IFIT3 NSF
Column: EC-20-0045.nxml--Upregulated_DEGs

Paper: PMC7274554
